Paper: PMC7176739 (part 4 of 8)
Source: Rummagene, which extracts columns of genes from supplementary tables. Genes are given as human symbols even where the study used another organism, and not in the table's order.

Column: 41467_2020_15521_MOESM4_ESM.xlsx-1_13_MM1S_cfz_50uMTG003_phosph-Gene
Caption: phosphorylation and the IR signature are causally linked. To investigate this question, we considered SRSF**1**  Supplementary Data 1
Genes (1419): STK26, GOLGA2, ACLY, CCNYL1, MYCBP2, INTS1, NIFK, SENP3, FANCD2, RPS27, ELOA, RNPS1, PTPN7, ZC3HAV1, DDX3X, PIEZO1, UCHL3, TMF1, BAG3, HSF1, NUP98, CPSF6, PLA2G4A, PELP1, KMT2A, INCENP, NUP50, NOP16, DDX24, CLK3, SNRPD2, NHERF1, CYBA, RCC1, SDAD1, CNNM3, BICD2, AKT1S1, SUZ12, MDFIC, DPYSL3, MGMT, SNW1, SNX17, RAMAC, PLCL2, HAUS6, EEF2, SURF6, ARHGAP17, PHF3, STK11, HMGN4, CDK12, DNPH1, NME1, TOE1, NUP160, PRKCD, MAPK14, NONO, TEP1, PRRC2C, YRDC, EIF3B, PCM1, STK10, MATR3, CDC25B, ACACA, RBBP8, NBEAL2, CDK5RAP2, GMPS, FBXO42, RB1, MPHOSPH8, STX4, BCL7B, EXOC4, CDK11A, F11R, THUMPD1, TRIM25, RNF25, USP10, LCP1, TJAP1, HSP90B1, BLTP3B, TREX1, GAPVD1, SEC31A, EZH2, PPIG, PARD3, LASP1, FLNA, MICALL1, NCOR1, RBMX, SIN3A, DNMT1, MAP4K1, LSM12, TTF1, MAPRE1, CNST, PGRMC2, PSMD1, UCK1, PITPNB, MYO5A, POLD3, ALKBH5, PKMYT1, ASXL2, FNBP1, CHLSN, ITPRID2, DKC1, ZFP36, ASAP1, EIF3D, CASC3, PRPF38B, ZMYND8, AFTPH, MYH9, INTS13, CTNNB1, HNRNPU, NUCLEOLIN, SCAF1, USP20, ZMYM4, SLIRP, LARP1, CIRSR, OS9, TMSB4X, PNPLA2, NOLC1, CDK17, EEF2K, EPB41, SIRT6, SART3, CLK1, HMGN1, GATAD2B, OXSR1, ATP2A2, HELZ2, CDCA5, INTS12, SH3BP1, PLEKHM1, DENND4A, ARHGAP25, NFRKB, MVP, SYAP1, IKZF1, SRPRA, UBR4, RAPGEF2, DSN1, CHTF18, YY1, HNRNPUL1, HUWE1, RRP8, WAPL, ZNF316, AHNAK, MVB12A, TSLIG2, EVI2B, ZSWIM8, SLC35B2, SENP2, VAMP4, CLASRP, ANLN, EEF1D, AIFM1, TCEAL3, OSBPL8, PTMA, DGCR8, PTPN6, TERF1, PRCC, ARHGAP27, ZNF740, DDX42, USP15, HNRNPK, DCAF6, NIPBL, DDX47, DNAJC2, SRCAP, U2SURP, POGZ, HDAC1, DPY19L1, SEC22B, RHBDD1, LARP4B, ZBTB38, RBM15, CERS2, SGTA, SF3B1, CDK7, BABAM1, ATP11B, RBM17, IFNAR2, NGDN, DAPP1, ACTL6A, LIMK2, TMEM201, ANP32A, ARHGEF1, PHC3, SSH1, WDR70, ARHGEF7, PPP1R16B, PRP4K, SERBP1, CIC, TRAPPC14, MICAL3, NEK1, EIF3J, ASMTL, ZFAND5, JUND, PDXDC1, YBX1, NUF2, ABI1, FAM76B, SPEN, PCYT1A, HMGA1, KLC2, MICAL1, LSP1, FKBP15, GIT1, RBM4, DCP1B, NSRP1, PSMA5, RPL12, RFFL, PHF6, PPFIA1, RUBCN, CCDC43, ZNF638, NAP1L4, TMX1, C2CD5, RERE, SH3BP5L, TOR1AIP1, PHACTR4, BCL9, NRDC, PLEC, SH3GL1, CDK11B, CSNK2B, SDE2, MDM2, OSTM1, ARID5A, PNN, SUPT6H, SSB, ADSL, HECTD1, ATP5F1B, MAPK1, SRSF9, H1-3, BIN2, SNRNP200, CHMP3, CDKN1B, R3HCC1, POLR3E, RSL1D1, STK11IP, PSMA3, NSUN4, EBAG9, IKZF3, VDAC3, PALM2AKAP2, EIF4ENIF1, HSH2D, SMG9, LUC7L3, MFAP1, VPS26B, ACAP2, RPRD2, PDE5A, DNAJC1, PPIP5K2, NUMA1, OTUD5, KMT2B, CCDC167, KIAA1143, ANXA6, SKP1, NSUN2, RBM8A, CBX8, PTOV1, CCDC86, INTS3, CANX, POLR1G, PRKAR2A, NECTIN1, VIPAS39, SCYL2, MYH10, PABPC1, BET1L, KIF1B, TBC1D22A, ZNF318, OTUD4, CCDC9, MARCKS, BAZ1B, CAD, PHKB, HNRNPD, LAS1L, MAP7D1, ZFR, MEF2C, ATF2, MED14, MAPKAP1, BET1, REPS1, ACSS2, MAP1S, EIF3A, MIA2, SNAP23, MORC2, RBBP6, GAPDH, GABPA, UBTF, DHX9, CDV3, ELF4, WWP2, SMARCA4, GPATCH4, DENND1B, SRSF2, ZFC3H1, MAPK6, CARMIL2, TJP2, HSPB1, DDX17, SRSF10, RBM25, LIME1, COG4, MAP3K2, HSPD1, RPLP1, PUM1, CCNL1, AKNA, MAP7, ARHGAP4, PGAM1, HJURP, LEMD3, ERCC5, OGFR, MLF2, SUDS3, HIRIP3, TRIM47, MPRIP, ZBTB7A, NANS, APBA3, ESF1, ETV6, PATL1, KIFC1, MYL12A, DBNL, BUB1B, CHMP2B, PHF14, NPLOC4, PRPF3, ZFP36L2, ANKRD12, ATAD2, WDTC1, HMOX1, CLASP2, TP53BP2, ISCU, NCBP3, DNPEP, ARHGEF18, GAB1, ZNF460, COIL, HDGF, CYTIP, HLA-B, FLYWCH1, WBP11, TAF7, DNAAF4, MCMBP, RPL34, ARFGEF2, OCIAD1, TUBA1B, TFIP11, PSIP1, OSBPL11, NUCKS1, CAMSAP2, DDX23, MON1A, RHBDF2, PEA15, RCHY1, PPP1R15A, KMT2D, MTCL1, GTF3C1, SLTM, PTK2B, SUPT5H, KPNA6, ENO1, YEATS2, MBD1, CEBPZ, CEP43, DDA1, SAMHD1, HSPH1, TRPM7, MARCKSL1, TRIM28, FIP1L1, KPNA4, PURB, PRRC2A, STAT3, AKAP8, PPP1R10, NOB1, SHTN1, WNK1, MIB2, MEIS1, PALLD, FXR2, MYO9B, INPP5D, RIF1, SH3KBP1, TOP2A, EPRS1, MTRES1, RAD18, RIPK1, MEF2D, SACK1G, PRKCA, EFR3A, NMD3, MYEF2, HCLS1, SESN2, ATRX, IBTK, TUSC2, UFD1, PLXNC1, HP1BP3, USP36, ARFGAP2, TCEAL4, PAK2, LRWD1, SPHK2, BRF2, PANK2, CFL1, IRS2, CSNK1E, CCNK, DVL3, DDX5, RAB11FIP1, YJU2, PNKP, CDS2, PHF10, HARS2, DENND4C, NCOA5, ARID3A, HNRNPA3, SQSTM1, MSH6, OFD1, USP7, FOXO3, LIPE, GTF2I, PRKRA, LUC7L2, WIPF1, WDR43, SUV39H1, SNTB2, GYS1, GIGYF1, SCML2, SCNM1, UTP18, VDAC1, LMNB2, RNF4, CCNL2, MSN, CHD4, CPSF7, PPIL1, R3HDM1, GMIP, GTPBP1, PSMD2, TRA2A, SHROOM3, KNL1, SMARCC2, RPL18A, SSR1, ESAM, H2AC6, UBL7, USP8, MTMR1, HTATSF1, RTKN, RANBP1, RAPGEF6, GPRIN3, SSRP1, SPECC1, TLN1, HNRNPA1, RPRD1B, LPXN, SNAPIN, KIF21B, CAST, CKS1B, CCDC61, ZNF652, MAGED2, IRF2BP2, ARK2N, ARHGAP45, TMPO, SH2D3C, USP16, DNTTIP2, DDX21, SNIP1, ARID5B, ZNF22, CCDC137, RNF20, MAPK3, RPS6KB1, BNIP2, TRAPPC12, RETREG3, RBM12B, CNOT12, RALGPS2, TXLNG, CDC37, FLVCR1, CBX1, PBXIP1, PABIR1, WDR44, ZNF687, PCGF6, PPAN, TWF2, BPTF, STIP1, TOP2B, FLII, JPT1, TPR, ILKAP, HNRNPL, FHIP1B, SRF, SYMPK, ZRANB2, CLTA, DEK, TNIP1, SMAD2, FRYL, KAT6A, NOL8, RUNX2, DDX39A, DNAJB6, TSC2, CEP350, EEF1B2, U2AF1, GTF3C3, DHX16, CDKN1A, LBR, ZC3H4, SCAMP3, GBF1, HAT1, ARHGAP1, API5, FHOD1, COPA, KHDRBS1, FNBP4, CTNNA1, IGF2R, TBC1D2B, GNL1, BYSL, RBM15B, RIOK2, MPST, ABCF1, KIF11, TBC1D1, CLINT1, S100A11, IFI16, CCDC97, SIRT1, DEPTOR, ALG3, C11orf58, NELFE, RETREG2, EPB41L2, CTDSPL2, DPYSL2, SOD1, TTC7A, CARHSP1, SUPT16H, FAM53C, H4C1, RRM2, CLK2, SRSF4, TNFAIP3, WDR75, CUL4A, PNISR, IL16, CTPS1, MDC1, TERF2, CRTC2, VDAC2, CENPT, PCBP1, SNX1, UBAP2L, EIF2AK2, ATF7IP, SRRT, RPL14, DIP2B, CACTIN, LARP7, NCOA2, SEMA4A, HSD17B4, IARS1, ACAP1, MAT2B, RBM23, CDYL, MARK2, WASHC2A, BANF1, FAM219A, ZC3H14, SRSF3, H2BC5, DTD1, EIF4G1, SNRNP70, ZKSCAN1, CDC26, SNX20, SCAND1, FXR1, USO1, CSTF3, FTH1, KIF21A, PBX2, PHIP, TCOF1, SRPK1, POLR2A, KAT7, FMNL1, ELL, MCM6, MCM2, AKAP17A, RABGAP1, MTDH, MARK3, PDCD4, EIF3C, LIG3, H3C1, MTMR4, BBX, PGRMC1, EIF2A, ATG9A, STX12, G3BP1, RTN4, UBN1, MCM4, SMN1, MPHOSPH10, BUD13, NDRG1, RFX7, SIK3, RRP1B, NMNAT1, HEXIM2, STARD3NL, CNKSR1, CDK2, WDR55, RUNX3, MCRIP2, CHAF1A, EIF2AK4, NTHL1, SZRD1, TOMM70, PTPN11, XRN2, GIGYF2, SETD2, SRPK2, AAK1, NUP93, OPTN, KRI1, RPUSD2, DROSHA, EPS15, RIC8A, STOML2, ZC3H13, SYNRG, SCRIB, THOC5, BCKDHA, HDAC2, CENPF, SET, METTL14, NELFA, BORCS6, STUB1, PPP1R18, LPIN1, NUP107, DDX54, PRKAB1, BLVRA, EIF3G, FCHO1, CBL, PRPF38A, PSME2, RAVER1, SP100, CDK1, MTA2, OSER1, HLA-C, RNF168, SEC61B, LAT2, CADPS2, FASN, MOB1A, ZNF326, CENPC, PGM1, SLC4A7, TOP1, LEO1, IQGAP2, SPTAN1, CDC42EP3, WDR37, SASH3, SMC3, SKIC2, RPS28, AAAS, PPP6R3, JUN, TPD52L2, PPP1R12A, RBM39, NUP88, MRE11, BRD2, SRSF5, PAK4, COG5, NCAPG, U2AF2, RFC1, IWS1, MECP2, ATAD1, PA2G4, USF1, OXR1, SLC1A4, TBC1D15, SLBP, PRKD2, LYN, AFF4, RSF1, AVEN, PPHLN1, BUB1, ERGIC2, FOXK2, SNTB1, STIM1, KIF13B, USP24, PML, PRKD1, MTFR1L, GAK, NUFIP2, PRKD3, RCSD1, IRF2BPL, NUDC, C1orf35, STK24, RBM34, UBE2O, CDK13, GSK3A, GRK2, PTTG2, RPS6KA3, CARD11, SIPA1L1, ZBTB21, POP1, ENO2, SLU7, SH2D3A, KIDINS220, ZDHHC5, H1-4, NBN, E2F7, VIM, HERPUD1, SNX19, HNRNPH2, EIF4G2, NRBP1, SRSF1, POLR1F, MAP7D3, BRD3, ZNHIT3, MACROH2A1, SGO1, HNRNPM, DSP, SLC25A46, CLSPN, BAIAP2L1, XRCC1, RRBP1, EML3, THOC1, PSD4, MTMR3, ATP13A1, SRSF6, ADAR, PLEKHA2, NET1, TCF3, PPP6R1, RBM14, TRMT1, SNX29, TTLL12, N4BP1, GSK3B, HMGXB4, PPP1R2, RBM7, GLYR1, C9orf78, RBM33, MAP2, CLCN7, COPB2, SAFB, RIC1, RBM4B, ANKRD17, ARID1A, SND1, FN1, PDCD5, TIMM8A, NSFL1C, ZFP36L1, PLEKHA3, GFPT1, SMAP2, SUB1, HSPA4, CTR9, SH2D4A, MAP4, STT3B, GLS2, MAST3, PTBP1, TCEA1, BAZ2A, PRDM2, LEMD2, ZNF592, ETV3, EPS15L1, SEC62, BAG4, TAGLN2, ITSN2, NOP2, C1orf52, NFIL3, HCFC1, RPS17, AP3D1, PWP1, DOCK10, MFSD6, SMC4, SUGP1, ITGB7, NCKIPSD, MKNK2, IGLL5, PFKL, UBE4B, GTF3C4, CLN6, ESYT1, CBX3, POC5, RLIM, RSRC2, ARNT, NOM1, NELFB, SELPLG, NUP214, TPX2, SON, ARHGDIB, SRSF7, RANBP2, SAFB2, GOLGA4, PAXBP1, ESCO2, ARMCX3, PCF11, GPS1, WWC3, RICTOR, HSP90AB1, CDC23, EIF4EBP1, JSRP1, ZBP1, CNTROB, SLC38A1, SBF1, CLIP1, CCDC88B, PPFIBP2, LIN37, KLC4, SUMO1, NUP188, BRD4, SART1, ZNHIT6, PRDM1, PRKDC, ADD3, DIDO1, NEO1, DSG2, PDS5B, RASAL3, EIF2B5, LRCH4, SYTL1, FBL, TOMM22, NFATC2IP, NPM1, TXLNA, ATF3, SFSWAP, KDM2A, PIK3C2A, PPP4R3A, EIF2S2, LMNA, NCF4, BAP1, SMARCA5, SF3A1, USP39, LMNB1, CETN2, HMCES, HNRNPH1, EMC4, KLC1, WAC, TRAFD1, SMARCC1, PPP2R5D, PPP1R3D, H1-10, CCDC120, RAB3IP, CDK14, LRRFIP2, DBR1, PDHA1, RAB11FIP5, HDAC7, EAF1, THOC2, DOK3, RBM5, ATXN2L, RAN, ZEB1, ENSA, AGFG1, BCLAF1, PRKAA1, NCBP1, SLC16A1, TRIP12, PDE12, MYO6, MFF, PKN2, NOP58, HAX1, AGAP2, DCAF15, UBR5, VPS4B, PGM3, EHBP1L1, LRCH3, NOP56, WIPI2, VIRMA, PKP2, PARP1, TPI1, ICE1, RPS3, RPL28, APBB1IP, ASPM, EIF4B, ALDOA, DUT, GATAD2A, SF3B2, ADD1, CHAF1B, PRKAR1A, DYNC1LI1, CLTC, FARP1, ZC3H11A, TMCC3, CEP131, ANP32E, PCNP, ELF1, PARP4, LDLRAP1, STRIP1, TNS3, HEMGN, AATF, RPS6, SRSF11, SLC9A1, PPP1R35, PSMB10, SPTBN1, DHX57, DOCK2, THRAP3, DNAJC5, MTOR, CAMK2G, LIMD1, PI4KB, RPP38, CDCA8, RPTOR, TOPORS, SLC4A2, ARAF, CSDE1, PKM, CLASP1, PUM2, AKAP13, HNRNPC, PJA1, NBAS, RMDN3, PAXX, UBE2J1, HEPACAM, RAF1, PPFIBP1, MYO18A, NDUFV3, BAG6, G3BP2, ZC3H18, HS1BP3, ILF3, DPM1, PLXDC2, H2AX, HACD3, TLE3, TRIP10, RPL23A, UNC93B1, ARL6IP4, MORF4L2, OSBPL3, PPIL4, MAP3K7, RALBP1, DYRK1A, SHC1, UBXN1, CNOT2, SPAST, NOL12, CHERP, ZC3HC1, APIP, RFX5, RNPEP, NOC2L, KRIT1, C1orf21, CWF19L2, PLEKHA7, CENPA, ABLIM1, AKIRIN2, NCOA3, EIF3F, COBLL1, SAP130, DYNC1H1, PFKFB2, GPN1, DDB2, FERMT3, LSR, SLC4A1AP, MINK1, PTBP3, NKTR, CBFB, REEP4, SCAF11, CD44, FUNDC2, HYCC2, YTHDC1, ARHGEF2, STAT1, PAK1, IRF2BP1, CAP1, RGS14, PRKAR2B, SRRM2, DOCK7, CWC22, SRRM1, CDK16, RRP9, SRFBP1, ZYX, PRPSAP2, BRAF, H1-5, BCL10, CELF1, MAP2K2, TPD52, PI4KA, SMARCA2, TERF2IP, ERICH1, PBRM1, CLN3, ZNF830, RSBN1L, MIOS, CCNY, AHCTF1, HNRNPA2B1, ITPR3, ST13, TRA2B, MCM3AP, KHSRP, ERBIN, MACF1, MED19, ECPAS, DAP, HSP90AA1, FOXK1, RPL4, SF1, XRCC6, KPNA3, MED1, RBM10, MYBBP1A, ZFYVE19, PDPK1, GPATCH8, ANXA2, EDF1, TBC1D10B, ACIN1, MCM3, EML4, TAF12, TRIM33, JAKMIP1, ARHGAP31, RANBP3, BCR, XPC, FMNL2, SLC35H1, HDGFL2, IQGAP1, CD2BP2, ASPSCR1, RTN3, ATXN1, HSPBP1, BACC1, ASAP2, CLNS1A, TOMM34, ATP5IF1, ARHGEF6, OSBP, HOMER3, SLC12A6, RNF14, UIMC1, BAD, LIG1, KANK1, NFATC2, NAA38, RECQL5, DCAF8, NKAP, NFX1, CHAMP1, LIN54, H1-2, PI4K2A, TP53BP1, IRAG2, DYNC1I2, TALDO1, RALGAPA1, MARF1, LSM14A, PRPF40A, PTGES3, UHRF2, RPLP2, PARN, BOD1L1, CD74, FLI1, LIMA1, SEC16A, PDE4DIP, PHRF1, DNAJB1, EIF5B, ARGLU1, PGK1, FGD3, NMT1, ZNF622, IQSEC1, MKI67, SOS1, CARMIL1, TMC8, COX17, HERC1, DSTN, STMN1, CNOT4, URI1, WIZ, MAST2, EXOSC9, EIF4G3, EZR, MEPCE, RIPK3, PDAP1, KIAA1217, RALY

Column: 41467_2020_15521_MOESM4_ESM.xlsx-1_14_MM1S_cfz_50uMzvad_phosph-Gene
Caption: phosphorylation and the IR signature are causally linked. To investigate this question, we considered SRSF**1**  Supplementary Data 1
Genes (1337): NCOA2, SGTA, SH3BP5L, TOMM70, CLN6, THOP1, MAST2, PPP6R1, HTATSF1, PTGES3, ZNF318, SLC38A1, CHMP2B, DMXL1, ARFIP1, NIFK, ZC3H18, GIGYF1, CEP135, KCTD12, RIF1, PPP6R3, BCOR, AHCTF1, NFIL3, OCIAD1, RPS17, STAG1, CCNYL1, ARHGAP27, NCBP1, RPS3, ATAD2, EML4, HAT1, PRDM1, NELFE, MSH6, EAF1, H4C1, LYN, ALDOA, TERF2, MAPK14, RERE, CUL4A, OXR1, RHBDD1, BAP1, FGD3, RAVER1, EPB41, RAB11FIP5, G3BP2, STX12, CAMLG, WAC, NAP1L4, CCDC167, YBX1, DNAJB6, VIPAS39, G3BP1, ARMCX3, PPP1R2, ABI1, UBN1, ZNRF2, NCAPH2, SMARCA4, MAP1S, SMARCC1, CDK16, SENP3, RBM33, SMARCC2, PDAP1, SF1, MYO9B, KAT7, NSFL1C, PRP4K, AGAP2, CDK11A, ACSS2, LUC7L2, MICAL1, IFI16, PGM3, HTT, RAF1, FNBP1, SRSF1, PDE4DIP, NOC2L, MTCL1, FOXK1, RPS10, TPX2, SLMAP, LSM12, CNOT2, GTPBP1, MYCBP2, NAF1, CARMIL2, PAK1, ZFYVE19, TXLNG, SKIC2, CDK7, ZBTB21, BRAF, WAPL, GTF3C1, HNRNPD, C1orf52, CDK17, TBC1D10B, ASPM, SPINDOC, KIAA1217, MPST, ENSA, CARMIL1, LIG1, LAS1L, U2AF2, DYNC1H1, SRRT, CDC37, RCHY1, PNKP, PSMA3, BACC1, RTN4, PRRC2B, PHF14, HSPB1, SH2D4A, RIOK2, SPHK2, GATAD2B, ZKSCAN1, FMNL1, EFR3A, LRRFIP2, CRTC2, ZNF687, SSRP1, TAGLN2, MOB1A, BCLAF1, SLK, DDX10, KRR1, RANBP2, PPFIBP2, GBF1, ATF7IP, SMARCAD1, TTC4, CAMK2G, HNRNPH2, WASHC2A, CDK13, PALLD, CD74, MEF2D, EIF4EBP1, ERBIN, RALBP1, STK10, PRKCD, ZNF777, NUCLEOLIN, SRSF2, TP53, RIC8A, HOMER3, EEF2, MPHOSPH8, SART3, COPB2, ARHGAP17, DBNL, TOR1AIP1, PRKD2, RRM2, LMNB1, PSMF1, ITPRID2, GYS1, PATL1, DOCK10, SPEN, H3C1, BACH1, SUB1, TP53BP1, TCF3, DST, RPL18A, SIRT6, PHACTR4, AKIRIN2, SPTBN1, EIF2B5, LIMK2, MAPK1, IRF2BP2, PFKFB2, REPS1, CCNY, SQSTM1, SON, EIF3C, NPLOC4, ARHGEF7, OSBPL7, SURF6, PRKAR1A, CANX, PNISR, CLK3, JSRP1, HEXIM2, TNFAIP3, ZNF460, SLC9A1, STK11, PML, CPSF7, TRIM33, LMNA, DDX47, PRKAA1, VPS4B, SF3B2, ARID3B, RUNX2, PRPSAP2, RNF113A, RPRD2, SNX2, KRIT1, CLASP1, ZNF217, ZFP36L1, CTNNB1, ZC3H13, CDK12, KLC1, ATF3, HYCC2, CENPB, IFNAR2, DDX5, CETN2, VIM, CENPA, TERF1, LARP4, IQSEC1, CHD1, CEP131, DROSHA, ARNT, MED24, PRKD1, RBM12, CDV3, CCDC86, TJAP1, ZNF622, RNF168, IRF2BP1, CDYL, UBL7, PRRC2A, ASMTL, WDR55, TREX1, ERICH1, MED1, AMFR, DCP1A, CWC22, SNTB1, JUN, MBD1, BAZ2A, PPP1R15A, ARAF, BIN2, EPS15, MIA2, TMC8, PPP1R10, GIGYF2, WDR75, FUNDC2, FARP1, EIF3D, ECPAS, LRRFIP1, SRSF10, LMNB2, RBM23, EIF5B, FLVCR1, YTHDC1, SEMA4A, ARID1A, PCYT1A, RSL1D1, SAP130, HP1BP3, IRS2, CHEK1, RNPEP, CAST, MCM3, CLNS1A, POLR1F, TOP1, CEP350, PTPN7, ISCU, RANBP1, ZYX, DCK, ITGB7, TXNDC11, MARCKS, TRAPPC12, MICAL3, CWC25, ATP13A3, SASH3, FBXO4, PPAN, BAHD1, ADD3, RB1, CLN3, UNG, ARL6IP4, EBAG9, DENND4C, ETV3, CTNNA1, DEK, BICD2, DSN1, LARP4B, PHIP, SND1, GAPVD1, UBAP2L, API5, TCOF1, BRD9, SUGP1, TJP2, PHC3, OSBPL3, TRRAP, MYEF2, NFXL1, ILF3, ESYT2, STAT1, WDR70, GTF2I, VAMP4, NUP214, RBM4, POLD3, MATR3, RNPS1, SRRM1, CDK11B, HNRNPK, WBP11, MCRIP2, LASP1, CDK2, MAST3, PHKA2, GNL1, TPR, SRRM2, ADAR, PDCD4, NHSL3, DNPEP, MAP4K1, MED14, STK4, CENPU, MAX, USP7, ARHGAP31, ZBTB7A, CASC3, TRA2A, HDAC7, CD44, AVEN, NCKIPSD, SYAP1, VPS26B, PPP1R16B, INTS12, SKP1, SLC4A2, RMDN3, MINK1, SIK3, IGF2R, PCM1, CNOT12, HDAC9, PDS5B, RBM15, IRF2BPL, IL16, EIF2A, MRE11, PALM2AKAP2, GPS1, LBR, SLU7, RCC1, OTUD5, PBX2, H1-5, IQGAP1, MYBBP1A, BAG6, DENND4A, ARHGAP1, NCOR1, CLSPN, BLVRA, MAP3K2, ARHGAP45, GPALPP1, UBXN1, BRF2, PGRMC2, TMEM87A, TPI1, KIF18B, GPATCH8, DPYSL2, GMPS, RICTOR, UIMC1, S100A11, LIME1, EIF3G, CENPT, PSD4, HNRNPU, MYO18A, RAB11FIP1, MAP2, EEF2K, MFAP1, CBFB, CFL1, TPD52, MCM2, DDX23, CLASP2, PRRC2C, CLTA, MVP, RGS3, CPSF6, NRBP1, IRAG2, PSMD1, ZNHIT3, CSDE1, ZFC3H1, STK11IP, EXOSC9, LIMA1, RSF1, EML3, URI1, RBM7, PCBP2, SLC35B2, N4BP1, SDE2, PARVB, CDK1, ZC3HC1, EFHD2, RAD51AP1, ACTL6A, CCS, USP16, NUCKS1, DDX41, FAM76B, RPS27, EIF3A, DAP, SH3BP1, C1orf226, TRIM28, ZBP1, PLCL2, ZDHHC5, INTS1, PCGF6, RBM17, TOMM34, KHSRP, MAP7D1, MIS18BP1, DEPTOR, DDX24, ABCF1, LARP1, BAG3, STAT3, BBX, SRSF9, PARN, KHNYN, SRSF11, RFC1, RPLP0, RECQL5, NSUN4, PAK2, SUZ12, TMX1, PDIA6, TBC1D15, YRDC, BRD2, RCSD1, EDC4, KPNA3, MAP4, SNX1, PUM1, RPLP2, FOXK2, ETV6, SH2D3C, DOCK7, SELPLG, NANS, MSN, LIG3, PNN, DKC1, TSC2, OS9, JPT1, DIP2A, KMT2D, RAN, SCNM1, ATL3, TMX2, TRIP10, PA2G4, SLC35H1, SAMHD1, HNRNPL, PTK2B, ACTA1, E2F7, HSF1, MLF2, RANGAP1, DGCR8, OSBPL8, CCND2, SAMD4B, TUT4, STK24, TMSB4X, CHRAC1, MFF, NIPBL, KIFC1, DCAF15, U2SURP, NOL8, DSTN, RPS6, ZNF106, CCNK, BABAM1, IQGAP2, MAPKAP1, CAPZA2, VPS50, SLTM, EIF3J, SRSF3, EEF1B2, MAP4K4, PELP1, OPTN, SMC3, OFD1, DDX21, GRK2, ANKS1A, BCL9, MED19, RASAL3, LIPE, TRMT1, SEC16A, SCYL2, ARHGEF2, CDK14, CENPF, HMGN1, RHBDF2, ZMYND8, CSNK2B, ZNF740, DYNC1LI1, TOM1, PI4K2A, BUD13, MYH9, RPS28, AKAP13, SUMO1, EIF4B, KIDINS220, HCLS1, AEBP2, AFF1, OSBP, TOP2B, PKN2, CDKN1A, SEC22B, BNIP2, VDAC2, DNAJC2, PIEZO1, SPTAN1, AAK1, ZC3HAV1, UBE2O, CEP43, TSLIG2, PANK2, TALDO1, ELL, ANKRD54, PRPF38B, HDAC2, PRKD3, CARD11, CENPC, ARID5B, KDM3B, GAB2, SMARCA2, TMF1, HLA-B, CDCA8, LENG1, SRF, NUP50, HNRNPC, POLR1G, RPLP1, ATRX, FOXO3, HAX1, UBE4B, ASXL2, FIP1L1, STIM2, ARID3A, MKRN2, STMN1, INPP5D, RETREG3, HSP90B1, GTSE1, SNX17, JAKMIP1, KNL1, CIC, DNMT1, COPA, MTRES1, SNRNP200, BYSL, RBM15B, ZC3H4, NOB1, NBEAL2, SERBP1, LPXN, ATP11B, BCKDHA, OSBPL11, F11R, VDAC3, H1-10, EDF1, GPN1, VDAC1, MTFR1L, HNRNPH1, OTUD4, NME2, SMC4, UBTF, NUP98, GAB1, SH2B2, LEMD2, DTNA, RBM39, TUSC2, HIRIP3, C1orf35, RANBP3, HNRNPA2B1, RUBCN, RABL6, WDR77, ACLY, NMT1, SCAF1, ERGIC2, TNS3, HSPD1, KIFAP3, SAP30, POM121C, ASAP1, FLNA, LARP7, SACK1G, LSR, NCOA3, KDM2A, RBM10, GTF3C3, RTKN, USP24, PLCL1, TXLNA, NUMA1, HEMGN, LSP1, POGZ, HERC1, C9orf78, TFAM, ZC3H11A, NSRP1, HDGFL2, BPTF, PGK1, PSMD2, SART1, ENO1, LEO1, CLTC, RBBP8, RPL28, SEC61B, GMIP, RRP8, VIRMA, USP39, NPM1, WIPF1, RPL23A, SNX29, MORC2, PPIG, CHERP, DNAJC7, MAP3K7, MCMBP, CLU, NRDC, FANCD2, HSP90AB1, SCML2, AATF, SRSF4, PABIR1, EPRS1, KPNA4, TNK2, CAPZA1, GTF2F1, TAF12, DNPH1, KIF1B, ATG9A, NSUN2, FCHO1, AP3D1, CAMSAP2, RALY, CSNK1E, COG5, XPC, ARHGAP25, WIPI2, WWC3, EIF4ENIF1, DDA1, MAPRE1, TERF2IP, WDTC1, RPS8, TNRC18, EPS15L1, PBXIP1, ZC3H8, HDAC1, RNF34, DSP, MPRIP, UFD1, EEF1D, ARFGEF2, DENND1B, BUD23, HNRNPA1, DPM1, SPATA2L, ARHGAP4, HELZ2, DNAJC1, HCFC1, EHBP1L1, CDK5RAP2, EIF4G2, KRI1, ATP2A2, PTMA, MAVS, GIT1, FLCN, THRAP3, ST13, ARGLU1, DIDO1, DDX54, HMGXB4, ANP32A, PLEKHA3, BUB1B, CCDC43, PHF8, STIM1, STK26, LSM14A, RPS2, ADSL, EIF4G1, PWP1, GAK, CCDC9, AFTPH, CD2AP, PGRMC1, BANF1, SCAF11, PAXBP1, REEP4, ABL2, EVI2B, PRKAR2A, BAZ1B, FRYL, NEK1, ATXN2L, RUNX3, SF3B1, C2CD5, SIN3A, FAM53C, MCM4, H2AC6, ACD, POLR2A, MAP2K2, NKAP, BRD4, MYH10, TBC1D22A, CCDC61, SYMPK, LCP1, SMG9, TRAFD1, SCRIB, MINDY1, ZSWIM8, POLA1, DUT, PHF12, NFATC2IP, SRPK1, BRD3, RPL14, BAIAP2L1, HUWE1, SNAPIN, GLS2, MIEF1, LEMD3, TAF7, ACAP1, CAD, ARHGEF18, SUPT5H, SSB, TAOK1, PIKFYVE, PPIP5K2, H1-4, DOCK4, PITPNB, SUPT6H, ZBTB38, MPHOSPH10, ILKAP, PHETA1, SNIP1, CHAMP1, CARHSP1, AKT1S1, PPP2R5D, DPY19L1, NHERF1, RRBP1, PLEC, RBM25, POLR3E, PARD3, PDHA1, UBR4, OSER1, RPS6KA3, SNAP23, TRIM25, ANP32E, TRA2B, ZNF638, DBR1, HSPH1, ANKRD12, PSMB10, BORCS6, PSIP1, ATF2, PUM2, CSTF3, IWS1, PKP2, TMPO, NAA10, RIPK3, DOK3, PFKL, DNAJC5, PURB, RBM4B, KANK1, PPP4R3A, SMAD2, ZNF316, MDM2, PHKB, PPA2, LRCH3, RNF20, SVIL, ACACA, DDX17, LRWD1, BET1, ITPR3, RPTOR, DDX3X, PDS5A, PCNP, NECTIN1, PDLIM1, DNM1L, STMN2, RPL34, KIF13B, RNF4, STX7, TP53BP2, HNRNPM, FHOD1, UBE2J1, GSK3B, TRAF3IP3, TPD52L2, KIF21A, XRN2, USP5, PLEKHA7, SIRT1, WNK1, WDR44, DYRK1A, THOC1, SNRK, HMOX1, AIFM1, SP100, ADD1, SKA3, AHNAK, MAP3K1, LMO7, CCDC137, PLXDC2, EZR, ASPSCR1, LLGL2, ALKBH5, PPP1R12A, TCEA1, SRSF7, ALG3, NUP93, MAGED2, SCNN1B, PPP1R18, TRIM11, DOCK8, DYNC1I2, PYGO2, LPIN1, ANLN, HSP90AA1, RNF25, C1orf21, WWP2, SNRNP70, HSH2D, APBA3, TMEM184B, STX4, SAFB2, PI4KB, ZFR, MARK3, SNW1, RBM5, PDCD5, NIBAN1, AGFG1, PTPN6, SENP2, NCOA5, RBM14, MARF1, EIF2AK2, PHRF1, KIAA0930, TCEAL3, KLC2, PHF6, EPB41L2, RSRC2, CAP1, SDAD1, VPS51, RABGAP1, PRDM2, MEF2C, SMARCA5, MAT2B, CNKSR1, PHF3, NOP2, DDX39A, CCNL1, SUFU, PBRM1, DHX16, C8orf33, NUFIP2, CCDC6, CDKN1B, SNX3, CHAF1A, SMAP2, OXSR1, USO1, TWF2, RBM8A, GLYR1, SF3A1, DDX42, NFRKB, KMT2B, MICALL1, GTF3C2, IKZF3, CIRSR, BOD1L1, SCAMP3, SLBP, MTDH, CDC26, CLK1, MACROH2A1, RPRD1B, ZFP36, RBM12B, RPS6KB1, GATAD2A, MTOR, SAMD1, LRCH4, UCK1, FBL, UHRF2, TRAF2, AKAP17A, USP36, FLII, CHAF1B, RBMX, SUDS3, CHD4, YJU2, TOX4, TLE3, ANK3, MYO5A, NGDN, PGM1, PHF10, CD2BP2, PRCC, ITSN2, OSTM1, ARK2N, GAPDH, USP10, UBA1, H1-3, BCL10, PPFIA1, SRPK2, C11orf58, GLCCI1, RBBP6, RBM26, CNST, PCBP1, H1-2, PIAS1, STRIP1, HLA-C, MARCKSL1, TBC1D1, MYL12A, PRPF3, NOP56, BCR, DOCK2, DHX9, TRPM7, DAPP1, USP15, WDR43, SLC16A1, UNC93B1, CBX3, SEC62, ZRANB2, TOP2A, SH3KBP1, LIMD1, SIPA1L1, ARHGEF6, AKNA, CDC23, TCEAL4, PRKAR2B, NCAPG, KPNA6, SLC12A6, DTD1, SEC31A, SAFB, SLIRP, CTR9, RBM34, SYTL1, H2AX, CDCA5, BAD, CEBPZ, TOMM22, HNRNPUL1, ZFAND5, P4HA2, TFIP11, ESAM, PLA2G4A, DPF2, ESYT1, NMD3, RPS20, TOE1, NDRG1, THUMPD1, PJA1, FKBP15, TPPP, SRCAP, CNNM3, DDX51, DDX52, PLXNC1, HS1BP3, FRMD8, ZNF22, CCDC88B, CTPS1, PAXX, FXR2, PARP1, XRCC1, ACAP2, SRFBP1, SLC4A7, NOP58, KIAA1143, SFSWAP, IKZF1, CLASRP, TACC3, CNTROB, RRP1B, ESF1, SH2D3A, ARID5A, GNAS, PRPF38A, BLTP3B, PLEKHA2, NOLC1, FNBP4, POC5, ELF1, ZFP36L2, SPECC1, MARK2, NOM1, OGA, ACIN1, CBX8, DFFA, TMCC3, PEA15, GFPT1, DDB2, GABPA, KIF21B, DCP1B, RPL24, SEC14L1, OGFR, FTH1, MKI67, MAPK3, STOML2, HDGF, HSPBP1, THOC2, SSR1, UBE2T, DPYSL3, USP8, NUDC, NUF2, MDC1, TRIP12, STUB1, KHDRBS1, ERCC5, CACTIN, SRSF6, EIF2S2, MEPCE, PRKRA, VGLL4, HNRNPA3, CYTIP, SZRD1, UTP18, MEIS1, ZNF830, CLINT1, SLC1A4, SLC4A1AP, HACD3, EPB41L1, INCENP, PPP1R12C, JUND, NCBP3, ELOA, PPHLN1, SYNRG, HMGA1
